Paper: PMC5517520 (part 18 of 64)
Source: Rummagene, which extracts columns of genes from supplementary tables. Genes are given as human symbols even where the study used another organism, and not in the table's order.

Column: 41598_2017_5960_MOESM5_ESM.xlsx-Supplementary_Table_5-Unnamed_112
Caption: (PKSP) search to identify novel putative substrates of these kinases. The resulting search produced 1234**5**  Supplementary Table 5
Genes (307): BFSP1, SIM2, RAD50, SLMAP, ACO2, ABCC1, ROBO1, COL11A2, VCAN, MAGI2, GALNT4, TRHR, NRG1, HHEX, EIF2AK1, PTK2B, PHRF1, KCNQ2, ZNF654, HS3ST5, CD72, PTDSS2, TRPM4, COXFA4L2, CYP17A1, BCOR, GIT2, SEMA3D, EPAS1, GRID2IP, CFAP69, INTS14, TRIQK, PIGT, BLTP1, CEP350, GCK, THAP5, PLPBP, CAGE1, TRUB2, DERL2, PIR, PTK2, DCAF5, CFAP99, SPTAN1, UBASH3A, SEC16A, MS4A3, FEM1B, AJM1, DAGLA, TTN, MSH2, SOS2, ACLY, CLEC17A, OGA, NECAB1, KCTD19, CACNA2D2, MIPEP, GARRE1, USP39, LRRC37A, SLC25A37, ATP11B, CDH17, CSNK2A2, DNAI7, DSG4, ARHGAP25, PLEKHB2, IFT54, TET3, TTYH1, ZDBF2, CFAP61, LRRC37A3, SIT1, CSNK2A1, LPIN2, RNPEP, CMPK1, PRRC2C, SEC31A, ZNF841, MYO9A, UNC13C, SUPT16H, UTP3, IL6ST, PGM3, ARHGAP5, ENPP4, CCDC15, ABCA4, TSLIG3B, XRCC4, KMT2A, USP48, N4BP1, TCF12, SYCP2, TAB3, F3, SLC8A1, SDHA, PDZRN3, SIGLEC7, ZMAT1, GGCT, SACK1G, BLMH, KAT6A, TIGD2, MSL2, UGT1A1, PSMD11, POLR3G, COL6A3, CHCHD2, MAPT, TSG101, SPEF2, MEPE, CTNND1, MLEC, BOD1L2, SOS1, NEB, LRRC37A2, IARS1, ZNF536, ARHGEF18, XDH, MAGI1, MRPL49, CCDC120, SLC4A1, ZNF136, EOGT, CDK12, COLQ, DNAH1, MDN1, HSF2, HOXD3, MRPL45, TRIT1, CTSZ, XRN1, BRWD3, PIP5K1C, PPARG, ZNF326, FNBP1, ALOX12B, MYO5B, PTPRG, DNAH7, ME2, OXA1L, PALMD, PCLO, AUTS2, SLC3A1, ELOA, CCDC170, TTL, TOMM70, ERG, FILIP1, C11orf16, CAPN7, CSNK2A3, RORB, PPP1R3A, PHF20, MUC5AC, PKD1L3, BMP1, FGD6, ZNF225, L2HGDH, KAT6B, TECTB, BMPER, SNX29, TM6SF1, ANKMY1, IFFO1, CEMIP2, SPESP1, CFAP70, CIMAP3, NOP58, SETD6, SYNE1, CACNA1C, POC1B-GALNT4, DNAH3, APLF, NUP210L, IPO5, PEX5, GRK3, F13B, TAB2, CHIA, TMEM266, ACY1, GMDS, HSPA6, CLP1, CEACAM5, NCAM2, SCAF11, GPR149, CDH23, IFFO2, DDX17, ZSWIM2, DST, PRMT3, SUMO1, UBAP2L, SEMA6D, SYNE2, FYB1, ATP6V1A, RGPD4, ASH1L, PIEZO2, ARHGAP29, FAM228A, PKP2, SHROOM4, GABRG3, SAXO2, PIP5K1A, MUC16, ADCYAP1R1, NFATC1, CST2, ARHGEF33, ANXA2, SPMIP7, FAXDC2, EEA1, HNRNPAB, MORF4L1, ODAM, ZNF532, TOP1MT, HFM1, SNX25, HTR3B, TSPAN8, TMEM255B, PIBF1, AIDA, HYDIN, SF3A3, ALPI, UBR3, SLC2A11, MTIF3, XIRP1, CDRT4, DNAH11, RORA, ATP13A3, CHD9, PIEZO1, CHSY3, CD3G, PHF20L1, HCLS1, DNAH6, UBR4, RGS22, ACTR10, MROH2A, YEATS2, PRAM1, RUBCNL, CEP120, NSUN7, CNR1, CHD8, FLVCR2, CCDC40, PIWIL4, MECOM, HDAC11, ZNF836, VEZT, TFIP11, TAX1BP1, CLHC1, PPIL6, DNAH14, F8, ZMIZ1, CCDC50

Column: 41598_2017_5960_MOESM5_ESM.xlsx-Supplementary_Table_5-Unnamed_113
Caption: (PKSP) search to identify novel putative substrates of these kinases. The resulting search produced 1234**5**  Supplementary Table 5
Genes (125): HERC6, NBPF26, SETDB1, KCNH3, FHIP2A, ZNF831, BMX, DOCK8, C10orf88, KRAS, ATP6V0D2, AXIN1, HTR3E, FDPS, SHC2, UPF1, SUSD1, PKHD1L1, CACHD1, ZNF569, ZAP70, NBPF14, HRAS, PIP5K1C, SLIT2, MGAT4B, NBPF20, FLT3, TTBK1, AP3B1, TMEM216, HMGCS2, PGAP6, USP33, AHR, QSOX1, ADARB2, IPO7, IQUB, CSF1R, CELSR3, GPR26, ZNRF4, BTN3A1, PDK1, RRM2, NAPRT, SARAF, VIP, PTP4A1, EFCAB3, SLIT3, ACAD10, USP53, DENND5B, STARD9, PDGFRB, EPS8L1, SRSF9, MDGA1, DHX58, KIF12, TMIGD2, NBPF10, RPA1, FAM168A, GSDMB, STK10, SYNE2, NBPF15, CYP1A2, NBPF9, ASCC3, SASH1, WDR20, SDHB, VASN, THSD1, KIT, MIGA1, IRX6, RBM11, GALNT9, OR52N5, CDADC1, IQCN, OR6F1, HMGCS1, C1QTNF1, LMLN, MBD1, MOCOS, CSGALNACT2, FOXRED2, LRRC17, HTR3C, TRA2B, AKR1C3, ADAMTS20, PTPRM, MERTK, SUCO, ADAM17, NRAS, FANCM, RGS7BP, WIPI1, ZCCHC17, MOV10, GRID1, COL6A3, S100A6, NIBAN1, PKD2L2, TYMS, LRRN1, CELSR2, FNIP1, SGSM1, MYB, DAPK1, LRRC10, ITSN2, TMTC1, TTYH1

Column: 41598_2017_5960_MOESM5_ESM.xlsx-Supplementary_Table_5-Unnamed_114
Caption: (PKSP) search to identify novel putative substrates of these kinases. The resulting search produced 1234**5**  Supplementary Table 5
Genes (14): LUZP1, EHBP1L1, BRCA1, MUC22, SYNPO, CEP170B, L3MBTL1, ASIC5, PTEN, SMCO1, GRIN2B, HRH2, FRK, DCPS

Column: 41598_2017_5960_MOESM5_ESM.xlsx-Supplementary_Table_5-Unnamed_115
Caption: (PKSP) search to identify novel putative substrates of these kinases. The resulting search produced 1234**5**  Supplementary Table 5
Genes (523): OAS3, FAM171A1, CREBRF, DOK1, UGGT2, MUC16, YTHDC1, POLDIP3, CILK1, CDC50B, LONRF2, JUP, FRMPD2, ROBO2, ZFR2, SHANK1, IDH3G, SNX25, FRG2, GRM1, CMIP, ARAP2, GRIK5, BCAR1, TJP3, CDH23, PIGR, LRIG3, PRRC2A, SKA3, RABGAP1L, SMS, MANBA, EVC, CTDSP1, CGN, TMC5, SLC35G2, SOX11, TDRD6, LMX1A, KHDC4, CDH11, CLASP1, FREM3, SPATA2L, MAP3K15, HTT, ACER1, GM2A, POU3F2, LTBP4, DZIP1, DCC, DNMT3B, FERMT3, LIMK1, TEX15, ZFYVE26, RPUSD1, PDGFD, NPHS1, CMYA5, OR6C6, PALM2AKAP2, ORC2, NDUFAF1, SRF, SPSB3, C1GALT1, EWSR1, MPST, PRMT8, ABCA4, HIPK2, TICRR, SH2D7, SLC25A46, NAP1L5, ITGB5, ZNF513, ABLIM3, CAD, PROM1, DCP2, PRDM2, ACD, PRR14L, NIPBL, NBAS, HPDL, CLASP2, ZFHX4, FRMD7, KCNH7, DDR2, TTLL10, FZD8, HOXC13, C1QL3, SAMTOR, MUC1, TTN, SNX14, RLIG1, EPHA4, DENND2C, ACTRT1, RFTN1, PRPF8, RIOK1, FGD6, AXDND1, TXNDC5, DENND2B, MBTPS1, SCG2, VPS35L, JCAD, ATN1, RAX, MAGI2, GPR149, INPP5A, SAMD5, COPRS, TCF23, IDH3B, CDH20, DDX17, TSLIG3A, ZNF644, LMX1B, GUK1, STARD9, IGSF22, FARP1, MIER2, PCDHAC1, ABHD17A, CNTNAP4, XIRP2, PRODH2, TBX22, SF3A3, OPLAH, LHX3, ADAMTSL3, PREPL, CCDC33, RAB3IP, SPATA33, CNOT1, SPTBN2, JAZF1, TNS1, POLD1, LOC102724023, PHTF2, WNT5B, MDN1, ARMH4, OTUD7A, TRPC6, NHSL2, REPS1, TEP1, BRAF, VCP, LGI1, MYO15A, ROBO3, MYCBP2, TBC1D8B, SLC24A5, CSTF3, BCOR, MXRA5, OTOA, CD5, PURB, ARHGAP27, DOCK8, USP53, SYNRG, NTRK3, PRDM13, MIER3, CDH6, ARHGAP5, DOCK9, DACT3, PRTFDC1, SPAG17, ZNF746, PRICKLE1, KCNA4, ABCA12, RHBDD3, FGF6, SNRNP200, MAP2, ZYG11A, VPS37A, TTC39A, DMRT3, SERPINB7, KCNU1, MIER1, NID1, ALPK3, RAB11FIP4, DPH6, DAB1, NMNAT2, PLEC, PEX16, FGFR3, SH3BP4, PHACTR1, CASKIN1, DHX38, PIK3C2A, EXOC6B, EFS, KCNK3, N4BP2L2, SEC24B, ARHGAP33, CNNM3, INO80C, CFAP46, RNF103, UAP1, CDH18, RNF103-CHMP3, NAALAD2, KARS1, LRIG2, INHBA, HIPK1, DST, CUEDC1, PAX2, HSD17B7, SUV39H1, WDR97, KLF1, GPLD1, RTL5, BRCA2, FRG2C, SEZ6L2, TNFAIP2, NLRP1, KCNB1, DNAH7, TDRD9, FAM131B, TXNDC16, CNTN1, FGFR1, STC2, SACS, PEF1, ITM2B, CHIT1, CDH8, EIF2AK1, PILRA, DOC2B, SUPT6H, VPS33B, FAM111B, SBK2, ZYG11B, PFKFB3, BIRC6, CELSR2, CDH9, PLXNC1, GABRG3, EYS, EDNRA, SDK2, POFUT2, SEC16A, DMD, ST8SIA2, ZNF428, TRAPPC4, FRG2B, TEX2, FKBP5, SNX29, CCDC120, POGZ, POM121L2, SIRT1, FANCM, GRHPR, RTL9, NR1I3, MYT1L, CBR4, PCOLCE, TBC1D23, CTSC, TENT2, IPO5, CDH7, SVIL, B3GNT9, CDH12, UTP20, SH3PXD2B, CDH10, GTPBP2, GPR82, PCNX3, IFIH1, KIF9, CBL, ADORA2B, EMILIN1, NOL4, FGFR2, NDUFS2, ARHGAP42, DENND2A, CTXND1, P3H2, SRBD1, NOL3, ILF3, CNTNAP3, TOM1L1, RASSF5, SNX1, RPS6KL1, CRMP1, VPS54, MYO5A, ZIC5, ZMYND8, SZT2, CCN1, SIGLEC8, OTUD7B, EIF5B, SLC18A3, SEC24A, USP4, P3H3, LZTR1, RIN1, TAP1, PSTPIP1, CSPG4, FBXO21, INTS14, RAD51, PDS5B, RCBTB1, F3, SLC4A1, CASP5, BTBD9, SKIC3, MAGI1, SMCHD1, TRPC3, VIRMA, RFESD, EPB41L3, IFT172, EEF2, GALNT7, UFL1, TRMT11, PWP1, SOX10, HMCN1, PDE4DIP, MTM1, SLC7A10, ABLIM1, JADE1, QSER1, KMT2C, MAP3K4, ADSS2, CFAP58, CNTNAP3B, SLITRK2, OBI1, NGFR, CAND1, SPTLC1, NECTIN1, TDRD15, SMARCA5, AP4M1, PDZD4, NEURL2, CLPTM1L, KLF4, LAMA1, TCEA1, ARHGAP39, ZSCAN12, CARD6, GZF1, USP31, IGDCC4, AFAP1L2, GRIK4, UBR5, SKAP2, LYVE1, MYOM3, ZFHX2, NUFIP2, PDYN, DBNL, PADI6, SYNE2, FILIP1L, SLC16A6, DTNA, SEC14L3, PM20D1, NEDD4L, SORBS2, BCL6, SEMA7A, DLG2, HDDC2, SUSD2, HIPK3, SCML1, DDX3Y, NRCAM, FAM168A, CLPTM1, CYP24A1, PKDREJ, SMARCA1, CD19, PTK7, NUGGC, GIMAP6, MEGF10, TRIOBP, C1GALT1C1L, LAMB1, ANKRD62, CFDP1, PTPN14, NCOA1, FYB1, ARL14, WWC2, NEMF, ARHGEF10, KIDINS220, COPS9, NFAT5, MAP1A, PRRC2C, POSTN, ZNF583, AHCTF1, PANX3, VIT, NCKAP5L, PSME4, PARP8, SKAP1, KNL1, UBD, MEFV, GMCL1, CSF2RB, PRRC2B, CFAP97, LAMA4, BCL9L, KDM7A, FSHB, RAD51AP2, ELP3, LYST, RPA2, RAD51D, NCF2, SYNM, RNF128, NEDD9, CDH22, ANP32A, HOXA3, ACSBG1, PIK3CA, ABHD17C, ZCCHC24, CAND2, DLG5, MCC, ASCC3, PSD, DHCR24, FILIP1, HOXA4, PI4K2B, STAC2, STAC, FASN, ABITRAM, STARD13, KATNAL2, AK8, B3GALT4

Column: 41598_2017_5960_MOESM5_ESM.xlsx-Supplementary_Table_5-Unnamed_116
Caption: (PKSP) search to identify novel putative substrates of these kinases. The resulting search produced 1234**5**  Supplementary Table 5
Genes (6): CCDC88B, EIF2S1, TOPORS, SCG2, TNXB, SALL3

Column: 41598_2017_5960_MOESM5_ESM.xlsx-Supplementary_Table_5-Unnamed_117
Caption: (PKSP) search to identify novel putative substrates of these kinases. The resulting search produced 1234**5**  Supplementary Table 5
Genes (325): EMCN, MTMR1, HCK, NPAP1, NFASC, MYO18A, RGPD1, CD44, TRAPPC9, MARK3, DMP1, ZSCAN21, SLC28A2, MINAR1, YLPM1, IRS1, SLC22A6, BPTF, NUP62, ZBTB1, NRG1, SLC22A24, MAST4, TMPRSS9, HEATR5B, ZRANB3, ELF2, ZNF574, KDM5A, AHNAK2, LY9, TNN, SHPRH, SLC51A, KATNB1, RTN4, SLC7A10, PRICKLE3, CDH3, FBXO38, LDAF1, GAS2L2, EDC4, MAGEB10, RGPD3, CDH26, CRYBB1, AKAP5, RGPD5, KIF26A, COPG2, GON4L, CEP170, RGPD4, COPB1, GAK, CDH24, CCM2L, HSPE1, FCMR, CDHR1, RNF40, TMEM158, RNF186, STK31, GABPA, NMB, TAF4, IRAK1, PODXL, C19orf47, CCM2, MYEF2, ANKRD31, PIWIL4, MTA3, C11orf24, SRGAP1, GRAP, VPS33B, USF3, MMP19, KMT2A, GALR1, LTN1, PKHD1L1, UBAP2L, UNC5D, RBM44, FLNC, ELOF1, AHDC1, LRRFIP2, TULP3, TMTC2, COL27A1, SLC49A4, ANKRD17, FAM124A, KLF8, TNRC6C, CTTNBP2, GABBR2, DUSP10, PTK2, TCERG1, PLEKHB2, CLIP2, PUDP, FBXO11, ZSCAN1, DIP2C, HSPE1-MOB4, PRSS23, KCTD10, FBLN1, HMX3, ELF4, CIT, MUC16, VDAC3, FANCD2, SGSH, TRIOBP, KLHDC1, KMT2C, PSG2, SPSB4, IQSEC3, BAZ1A, PRR12, LRCOL1, SLC22A25, RGPD8, NOTCH2, MBD4, NUSAP1, ZFP37, SRGAP3, SNAP91, GABRP, KLF12, NPC2, NAAA, GATA5, ROBO1, SPECC1, AK9, OTUB1, WNK4, SLC35A2, LRRC36, SP4, C5orf22, ADGRG4, EIF4ENIF1, ZNF124, LUC7L3, SELPLG, SPEG, OAT, MUC3A, SLC8A2, CORO7-PAM16, FIP1L1, MIS18BP1, TAF1L, ST20-MTHFS, USP31, UBR5, ERICH5, UBR4, NUP214, DSG3, HUWE1, CBS, BUB1B, IFT25, NACA, CTNND1, NCOR2, LAMC3, ERCC8, TTN, AP5Z1, APOLD1, TCF15, HMCN1, USP44, HIVEP1, MERTK, GJC2, DCAF6, PTCD3, PPP1R1A, NBEAL2, VPS13B, ZNF875, ARID1A, VAPB, NSD1, RHO, LOC102724159, ATP10B, SLC8A1, PKD1L3, ARMH2, PLG, ACSS3, DTWD1, SYNGR3, DACH1, POLK, PWP2, RAD51D, ICAM3, FOXD2, CNOT9, XPNPEP2, ZBTB49, CLCN1, GORASP1, UBQLN1, LAMA3, SERPINE1, TRIM39-RPP21, MYCBP2, ELAPOR1, HRH3, SECISBP2L, TDRD15, RBPJL, PACS1, DNAAF9, RAB1B, TPD52L2, KIZ, HADHA, NLGN2, HENMT1, VSTM1, RAB35, ATP5F1B, SIAE, TRIP12, STAG2, QRICH2, CD163L1, USP6NL, MUC22, SEC24C, PLEKHG2, MUC4, SMC6, FCGRT, BLTP1, ZNF506, BTK, INA, LDAH, PTGFRN, CACNB4, EIF6, MUC5AC, WDR37, SLX9, RGPD6, CNTNAP2, RAD54L2, SACK1H, EVI2B, ATP13A5, GBX2, HSPG2, ASH2L, FER1L6, POU2F2, MXD4, CORO7, DAPK2, MKRN1, RIMS1, SH3PXD2A, GLI2, EPAS1, CCL16, RPP21, USP45, MBNL3, RPP25, CIAO2A, RGPD2, ESYT3, TRIM39, CELSR3, COL21A1, CCDC141, CDYL2, MANEA, PCBP2, SCNN1D, EFCAB6, GRID2, ZNF106, NPVF, OBSCN, MYO15B, CES4A, ATXN7L1, PLXDC2, MTERF2, EVX2, DCUN1D4, LIPT2, GLI3, C2CD2L, LIN7A, ALMS1, MGAM2, MUC17, VSTM2A, MUC12, SALL2, ENTPD4, LIMCH1

Column: 41598_2017_5960_MOESM5_ESM.xlsx-Supplementary_Table_5-Unnamed_118
Caption: (PKSP) search to identify novel putative substrates of these kinases. The resulting search produced 1234**5**  Supplementary Table 5
Genes (1502): MYBBP1A, MAGEB4, ADCY9, SEC16A, CWC22, NR1D1, TPD52, TULP4, PICALM, UBTF, TRPV4, ZNF410, GPATCH1, ITGAV, DYRK1A, FAM170B, DDX60L, FAN1, LRP1B, OTUD4, NCOA3, POLD3, KIF17, CTAGE8, BRD3, ADCY1, CARD11, TP53BP1, ZNF821, CHD1, SP100, FNIP1, ZNF142, CEMIP, PLEKHH2, CSRNP3, HP1BP3, LZTS2, NAP1L3, SYNE1, FRMPD2, MEI4, CLASP1, GLUD1, NAV1, TNKS, EIPR1, KIR2DS1, ANKRD20A1, SLC6A12, BRCC3, ZNF687, ABCC1, RGS22, FHAD1, NUCLEOLIN, NR3C1, PRDM13, MYO18B, AMBRA1, DACT1, ODC1, EAF2, RAPGEF5, ZBTB45, NRG1, RGPD3, ZNF207, EEF2K, TDRD15, KIR3DS1, MEPE, SGMS2, NHSL1, RWDD3, RGPD8, GPR101, JADE3, ZGRF1, SKIDA1, ITGA1, EEF1D, ROBO1, EFCAB3, KIR2DS3, TBX3, NECAB1, DYSF, PNN, EPB41L1, INO80, SSR1, UBE2O, TBPL2, SCN10A, BCL9L, STRBP, NEK1, NPM3, SBNO2, LMLN, ATN1, OXSR1, PNISR, PRG4, THOC2, KIR2DL5A, SIDT1, PIEZO1, TTPAL, DIDO1, AFAP1, MAPK8, GTF2E1, CCDC62, SMG8, ROBO2, SPATA31E1, NOMO3, DRC1, BRWD3, OPTN, COBL, AGTPBP1, PPP1R9A, MTOR, CCKBR, BTG3, ZNF462, SF3B1, SPATA31G1, HAPSTR1, HOXD13, FAM171A2, MTRES1, AHNAK, MYH15, PCLO, STK39, AP3B2, DBNDD2, PRICKLE1, GATAD2A, ZNF703, LIPE, USP54, STX4, CD2BP2, RARB, WASHC2A, ONECUT2, NPAT, NEUROG2, LRIT3, CFAP100, CALB2, C3orf18, FAT3, NAV2, OCIAD1, MECP2, LONP2, FRMD3, KIF4A, CAMK2A, PDE3A, LRRFIP1, ABCA5, BRINP3, FARP1, WASHC3, THRAP3, RIOK3, TONSL, TECPR2, LTB, CAMTA2, RPGRIP1, COIL, BTG4, POU6F2, PPP1R10, ACADVL, CARD6, C3orf70, PLCH2, ZCCHC14, GOLGA3, ATP6V0A4, BOD1L1, KIF18A, GJD4, NFE2L1, USP20, EIF1AD, PI16, PRR16, KIAA1958, GPBP1L1, PDGFA, USP45, CRYBG3, UBQLN2, DEPTOR, ZBTB17, PPARGC1B, E2F4, MAST2, TTC14, FOXC1, TXNDC2, S1PR3, MAGEA3, KIR2DS2, SOBP, NLRP13, ATG2B, GASK1B, EDRF1, SPRTN, MAST4, PPBP, GPR156, FAM114A2, MTDH, GMNN, TMEM131L, CDC25A, CFAP47, CHD4, ZNF311, ZBTB4, EP300, SHE, ZNF768, KIF13A, FLT4, SYBU, TRAPPC13, PAGE2, SOX4, DHX57, CTU2, RNF126, MDM4, TACC2, MIDN, PRKCD, PLK4, CUX2, FAT1, MDN1, GRHL1, CAMSAP1, MICAL2, SEPTIN4, CEP89, MLXIPL, NOM1, MUC3A, ARID4B, ASXL1, RABEP2, SETD5, KIFC2, SCML2, SH3BP2, USP25, PCDH15, CENPB, PRKD3, HNF1A, SREK1IP1, TULP2, RNF214, ZNF550, PLEKHO1, GCFC2, USP47, RBM8A, HEG1, GPR20, AEBP2, WHAMM, FHDC1, MED24, SLC16A13, SMCR8, RTF1, EPB41L2, GTF2IRD1, NCAPD2, SLC38A4, SIGLEC5, IGFBP7, AKAP6, SASH1, ASXL2, HDAC7, MFSD6, C4orf50, KIAA0586, ATMIN, CALCOCO1, IL23A, MDC1, DNTTIP2, FAM133B, CNTNAP3, SERTAD4, STXBP5, VPS35L, BRIP1, LSAMP, PAPOLG, SLC22A24, TEX46, RYR3, PPIG, DNAH14, CACNG5, ARSJ, CCKAR, DMTF1, PPP1R15B, ACBD5, RGPD5, LTBP3, CTAGE15, NCKIPSD, TMEM26, UNC93B1, MEX3B, ZNF385D, VSIG10L, PHIP, ACKR1, OR1N2, CILK1, DCAF8L1, PCNX1, CEP295, IRS1, ANKRD36, MDM2, IGSF21, ZNF469, ASPM, DENND4C, LPIN2, ZNF106, KBTBD6, GPATCH2, NVL, SHTN1, SLC38A12, RPL22L1, DMXL1, TRIM66, ARHGAP21, NRG3, TTC3, RNF111, SH3PXD2A, XAGE5, RBMXL1, REM2, ITGB1BP2, CCDC120, OSBP, PRDM11, HDGFL2, SFMBT1, ZNF865, SMARCAL1, CREB1, KCTD3, RSF1, ACACB, ADAM2, AFF3, NR4A1, RMDN3, PRKD2, DCAF4, USP9Y, CLUH, S1PR1, ATAD5, PIEZO2, TAB2, ZNF365, ZC3H3, FRMD6, UQCC1, CFTR, MAGEC1, TBC1D5, CLN6, RAP2A, HOXD4, ITCH, NUP153, PDS5B, ATP10D, TATDN2, PAGE5, WDR26, AOC3, KMT5B, CCNA2, AFG2A, GGA1, CTAGE6, PPP4R1, ZIC4, BEGAIN, ZEB1, SEMA6A, PCARE, DSPP, RWDD2B, STEAP2, RBMS2, BRDT, BAHCC1, BRCA1, MAGEA6, NOL8, CFAP43, THAP12, CLSPN, SCN8A, CDC14A, FLT1, CCDC88C, NACAD, KAT7, FREM1, SP3, CCDC198, TNR, PRICKLE2, GTF2E2, KMT2A, MYNN, NIPBL, BLTP3B, TOR1AIP1, PSIP1, FAM221B, KLK4, TRPS1, YLPM1, PSORS1C1, ANKHD1, RNF157, BLTP1, NFASC, KIR2DL4, PCNX3, CRACDL, ZFP36L1, MYBPH, TIGD1, NIBAN3, IRF2BPL, CENPE, SIK2, TRIM61, SENP5, FTH1, KBTBD7, NCOR2, SRCAP, BTBD3, SETDB1, CDC40, SPATA6L, ZAN, SANBR, ATOSA, MUC16, PLEKHA4, KMT2B, DNAJC1, TCF15, FNBP4, ATAD2, TTLL4, NOL4, VMA21, ARHGAP19, PML, CACNB3, UTP25, DMP1, PRRC2C, USP9X, RELCH, STRN, EPS8, PPP1R14D, EXO1, ZNF777, CGNL1, BAZ1A, KLF9, EBNA1BP2, NR3C2, PLCB3, PFKFB4, SIGLEC9, LRIF1, BPTF, SIRT2, TIRAP, MEP1A, XRN1, TNFRSF1B, CUL9, BTK, ZC3H13, KRT76, SREBF2, GTF3C4, MAGEB16, MIIP, NUPR1, KIAA0319L, MYO18A, UBE2E1, ZNF280C, PAX8, CFAP90, NOP2, CIRSR, SGCZ, RTN1, ABI2, ZSWIM8, NOMO1, KANK4, STRN4, TOP2A, ZC3HAV1, MSH6, ZBED4, ZNF134, EIF2AK2, CHD7, DACH1, NELFE, ADARB2, EIF3CL, CFAP97, MUC21, ARHGAP30, TBX15, APOLD1, CHD6, SPACA1, AMIGO2, UBR5, DAB2IP, TSHZ3, SPARCL1, WDR24, PLEKHH1, RPS16, AFF1, NRK, PRORP, RAB11FIP1, TNK2, SALL1, GPALPP1, CABIN1, GANC, LRRK2, ZRANB2, FSIP2, PARP14, ZFHX3, TBC1D2B, SPEN, RUBCNL, PTPRN2, CACNB2, KANSL2, BICRA, PAGE4, PELP1, MRGPRX2, CRTC2, ATXN7L1, SPRY4, ATP2A3, PAX2, MAGEA9B, EVI2A, IGLON5, WDTC1, NPAS1, NUP214, CCDC97, PITPNM1, SUPT5H, KCMF1, MAP1A, PDZD9, DNMBP, RSRP1, TSC22D1, LAMA1, LDB2, RAP1GAP, TNRC6A, NEMF, SCN9A, PCBP2, PAGE2B, PHAX, RP1, STYXL1, EVI5, KANSL1, VPS13C, IL9R, NRXN2, SCPEP1, DENND4A, PRPH2, CDCA7L, PDZRN3, THRA, POU2F3, PSMG4, NRP2, TDRD1, UPF3A, KATNB1, KANK1, AKAP13, HAO2, ZFYVE9, NUP98, CABP4, DCAF1, AFTPH, KRABD3, SRL, CASS4, PLEKHG3, SETD1B, KIR2DS5, CDCA7, WWC2, KLHL42, WDR43, PTCD3, FN1, CDC25B, UBTFL1, CALN1, ST13, HIRIP3, FAM120A, XPC, ESPN, ELF2, TARBP1, LSR, MPRIP, ACIN1, SYTL1, ELOA2, RBBP6, NRBP1, CDH5, RAP1GAP2, SALL2, DNAH5, SRRM2, CAAP1, BCL6B, TRIO, GREB1L, PTPRB, MBD5, BBX, UBE2E3, MRPS18B, NHS, EMSY, PARD3, LENG8, SYN2, BCAS3, SYNE2, RIC1, CHD2, KIF13B, ARHGEF11, IFT57, SLC17A4, DCAF4L1, OXR1, RBM19, BRPF1, ATRX, OCSTAMP, ANK1, MEOX2, GLI2, ELF1, FOXN3, PSME3IP1, CCDC116, TLK2, PKHD1, CFAP161, DAPK3, TBC1D9, KIR2DL1, NHSL2, TAF7, CWC25, SHQ1, EGR1, TRIM44, ZBTB34, CCDC93, MRTO4, CFAP157, PWWP2A, PDE2A, MUC3B, VCF1, SP4, NR4A3, MINDY4, KLF12, MYO9B, WDR81, GCNA, HOXC10, ICAM5, ANKRD34B, KLF15, BRAF, BCS1L, PPIL2, GTPBP4, ERBIN, DLC1, PHLPP2, ZFHX4, PDE3B, FAM135A, GLI3, CWF19L2, MGAT4C, CSNK2A3, FYCO1, CNOT3, STK24, FRMD4B, PTGFRN, CCPG1, PPP1R12A, KDM6B, AFF4, FBXL19, INPP5A, LINS1, MFAP1, MYBL2, POMC, ANKS6, FGD6, SLTM, SOX12, UBQLN3, SRGAP3, AKT1S1, DBR1, MAGEA2B, NEXMIF, SPMIP7, RIPOR1, EIF3C, CEP164, NHLRC2, NEK4, C5orf34, NAF1, EDC4, IFFO1, LAX1, CDC42EP1, DAB1, PHACTR1, IL1RAP, RANBP10, ZBTB14, SPEF2, KIAA0232, ZNF286A, MACF1, CLASRP, MAP2K7, SRRM1, SLF2, RAPGEF2, SRGAP2B, PDS5A, LRBA, RTTN, OBSCN, TTLL7, PKNOX1, VRK3, NLRP11, TCF21, SACK1A, MAGEA2, CELF1, SLX4, ECT2L, APOB, NRBP2, POLR3GL, AGBL2, CTTNBP2NL, PER1, NEFM, PDCL2, REXO1, LOXHD1, CIT, DENND2B, ATG2A, REM1, SMG9, PLEKHG4B, STK26, DGKH, COP1, SHROOM3, RIMS3, PHF13, KCNE4, FOXP3, ERCC6, FAM193A, EBF2, CTAGE9, BMX, FHOD1, BRMS1L, RNF182, MBTD1, SIGLEC14, AGAP2, BMP3, HMGXB3, NRG2, NEK3, TRIM56, F2RL1, PPFIA4, DNER, KRI1, ZCCHC10, SDAD1, SRGAP2, AKAP12, DCAF8, ANAPC15, NCKAP5, DDX50, ARMCX1, SETD2, RANBP3, PTPN13, RTN2, FGFR3, TMEM233, WDR88, RAB34, ACSBG1, KIAA1671, RREB1, ATP13A1, GLUD2, ZC3H6, KDM6A, LYST, SKIC8, IL15RA, TCOF1, MBTPS2, DYM, HSPB7, TRPC4, STK25, ARHGAP12, CHL1, TUBB3, ZNF292, NKX2-8, GIGYF1, ZNF473, FNDC3A, AMIGO1, CSPG4, CTDP1, ZNF267, SRF, CHTF18, MZF1, PARD6B, DMXL2, FRY, STXBP1, MN1, DNHD1, UNC79, CACNB4, SLC12A6, SLC2A4RG, ARHGAP33, POU2F2, RASSF10, PHTF1, STAG2, CFAP95, BIVM-ERCC5, OTUD7B, VCP, PARM1, MUC12, MAGEA12, ZBTB41, HECTD4, ADGRG6, MAP3K13, PPP4R2, NPHP1, MYC, SPIRE1, PGAP2, PATJ, TIAM1, SUPT20H, TTN, TESK2, RND2, RNF217, ADNP, NKTR, DEK, TTC7B, TULP1, PRICKLE3, MED13, NUFIP2, HEPACAM, DDX10, NFRKB, ARSA, SLU7, BRD4, ZCCHC8, KIR2DL2, ZNF671, IHO1, APC2, SLC25A41, DHX16, ZFC3H1, DLST, ERCC5, RP1L1, PDZD7, ZDHHC7, OLIG3, ZNF644, C19orf33, CLTRN, TASL, TNRC6C, TENT4A, NFKB2, ZFYVE16, ZCCHC17, NEDD1, UBR1, TPR, ZMYM1, ZDHHC5, PLA2G4A, TBC1D32, ASH1L, POU4F2, FAM161A, JADE1, ABCF3, PRAMEF19, SKOR2, TJP3, USP42, PARP8, JHY, PLCL1, SHKBP1, SHC3, RNF103, CAMLG, DLGAP4, GLCCI1, EPHB6, KIR2DS4, MAP3K1, SLAIN1, ZNRF3, CYLC1, IRS4, MED1, PGGT1B, NOMO2, DOP1A, CDH3, TIMD4, DENND2A, KIR3DL3, SCN1A, SNCAIP, CHD9, SIPA1L1, PSMB6, TRIP12, ABLIM2, FRYL, ZMYND8, MEX3C, ERN1, PIP4K2C, CAVIN4, RABL6, NKX6-1, NRDE2, FILIP1, KAT14, CDKN2AIP, MLLT3, SGTA, ZFP37, PSMG3, PKD1, BRD2, UCHL1, LCOR, NOPCHAP1, ZNF583, TBX5, SIPA1L2, TRIM24, CHML, CTTNBP2, CLNS1A, PER2, ANK3, IMMT, XIRP1, HLX, NOB1, SDE2, PPRC1, KIAA2012, IQSEC1, KIF21B, SCG3, ARHGEF2, TBC1D22A, SCYL2, COL12A1, ETV4, PIAS4, NAA11, NOL4L, STOML2, TBR1, FRZB, LPA, PJA2, EXOC6, PCM1, SNAPC4, NCOA7, TREX1, MFSD11, NRXN3, SYTL2, EYA3, EFCAB8, NDRG3, RAI1, TAF5L, STIM2, ABCA7, BRWD1, PPP1R26, NR2C2, PRKCSH, SYNDIG1L, ADCY7, INSM2, RBMS1, PAGR1, CCDC15, XKR5, RANBP2, KIR2DL3, PHF14, SACK1D, CFAP44, APC, CNKSR1, ROR1, ELF3, PJA1, LLGL1, EVA1A, PPIF, ZNF638, SPRED3, CASK, HROB, PPIL4, PROCA1, ANKRD62, GRAMD1C, UNC13B, CBX2, RBBP7, PPP1R3A, BIRC6, SLC25A21, DTX2, CATSPER2, DDX20, ATXN7, RLIM, ING3, ARID1B, SORBS1, WDR25, KIF4B, HRC, IFNAR1, RNPS1, MAST1, USP1, EAPP, RCN3, BMS1, EMC1, NBEA, KLF6, SOX11, SNUPN, ASPRV1, PAK3, NPY5R, MEIOSIN, NANOS1, SVEP1, TFR2, PENK, C7orf25, GAK, DOCK8, MTERF4, VRK1, PTPRC, ANKRD36C, CD6, ERICH2, PLEKHG5, TSC22D2, PPP2R2B, PCSK1, SDK1, STH, PIK3R1, NRIP1, ALMS1, ANKRD13B, ROCK1, BOP1, RGPD4, KIF21A, FER, FES, ZBTB38, PRDM4, EYA4, NEK10, PRR13, BAZ2B, MASP1, SLMAP, AHCTF1, E2F8, FBXO42, RRAD, ZIM2, RALBP1, PPFIA1, KCNMA1, FNIP2, WASHC2C, HCFC1, ARHGAP32, WWC1, DBI, BHLHE22, ATF6B, PDZRN4, ERF, LMTK1, MCF2L, PGBD4, FARP2, GPBP1, OTOF, KIR2DL5B, MAGEA10, CSRNP1, PACS1, ADGRG2, CUL4B, HIVEP3, DBN1, CNTNAP3B, TNRC6B, NFIL3, ERCC6L2, CNTLN, NPAS3, VILL, WWP2, PLEC, GTF2F1, HOOK2, KLHL1, LMTK2, RP9, MUC17, ZCCHC7, ATXN7L2, LRIT1, RND3, PCNT, SHROOM4, DAXX, CCDC27, FBRS, CARMIL2, ZBTB3, G3BP2, FIP1L1, SPEG, LAT, PRCC, CHD5, IER2, XPO6, SGSM2, CASQ2, ASZ1, NOLC1, FAM170A, MNMIP1, RALGDS, FCHO2, MAGEA9, KIF1B, TBC1D30, SETD1A, ZNF513, DNAH7, CFAP418, C12orf43, SPATS1, MADD, PEG3, ADGRE1, BACH1, FBXL7, NRP1, MED4, FAM193B, CARD10, CTAGE4, WDR19, CACNB1, JCAD, RIF1, DCLRE1C, TMA16, SUCO, BMAL2, CHST11, BDP1, ZNF521, RNASE1, CCDC60, EAF1, CPEB1, OLIG2, PLCE1, KIF11, CARF, ADAM32, JMJD6, MTUS2, RASL12, MLLT1, AFF2, SORCS2, DCX, DDX55, NUP155, CLSTN3, PRRG2, SIX4, IRF2BP2, TSGA13, ANK2, IFT46, ELAVL4, TAF1L, CREBBP, KMT5A, CHIC1, RNF13, MYCBP2, RYBP, RAD54L2, CXXC4, NCKAP5L, GBA1, PRDM2, KIR3DL1, ANKRD12, CLCN1, KIF3A, ZNF185, DCAF5, KLB, FXR2, TMEM40, TAF1, ANKRD17, HEATR5B, ADORA2B, PHTF2, DLG5, MAGEC3, ANG, HUWE1, ONECUT1, MAP4, SVIL, HSPG2, CCDC82, SPTBN1, SPHK2, ARID4A, DISP2, KRT16, HHLA1, ULK1, GSE1, CFAP20DC, WNK4, PDLIM3, RSRC1, DOCK6, DACT2, PIK3C3, IBSP, PPP1R12B, MYO5C, SNX1, MUC20, EIF4ENIF1, OSBPL10, RBMX, CETP, MCM3AP, MUC4, OLIG1, ALPK3, UBD, ZNF528, C11orf24, CTSA, FAM169A, MORC4, KDM3B, ADSL, AP3B1, ARHGAP31, GCC2, GTF2A1, PPP1R37, TOP3B, RFWD3, TBC1D10C, NAV3, GAS2L1, MUC19, USP24, WDCP, AKAP3, BSN, ZGPAT, NFATC2IP, CEBPZ, SH3RF2, NKAP, ARL6IP4, ZHX1, ZNF641, CD44, VASP, GPR158, HERC2, PDIA5, HDGFL3, RAB3GAP1, C5, USP6, DYNC2H1, MED13L, CFAP54, TDP1, DLG3, WBP11, CCSER1, TRIM45, LRFN2, TNRC18, NOP53, YAP1, PREPL, IL17RD, PDCD11, YTHDC2, CEP350, CD19, ZNF653, DOP1B, PWWP3B, CTR9, PEX5L, MIEF1, MPDZ, NCOR1, MLLT6, GAD1, VWA5A, FAM133A, GPR153, CEP192, ITSN2, VPS13B, HECTD1, ESF1, SSRP1, LGR6, INAVA, WNK2, PHRF1, SNRK, DTX4, GORASP1, ANKRD11, USP34, SRRT, CCNT2, DCAF8L2, PPA2, UTRN, ICE1, TMPRSS11E, ASPH, CHD8

Column: 41598_2017_5960_MOESM5_ESM.xlsx-Supplementary_Table_5-Unnamed_119
Caption: (PKSP) search to identify novel putative substrates of these kinases. The resulting search produced 1234**5**  Supplementary Table 5
Genes (168): AKAP13, PPP1R12A, ACIN1, FAM193B, CEP350, ROBO1, ACTN3, ARHGEF17, HLA-DOB, SREK1, RP1L1, XRCC1, CYP21A2, EQTN, ZAN, NFAT5, MUC19, BUB1B-PAK6, VPS41, GOLGA8N, GOLGA6L2, CIITA, PHF2, PNN, ADAMTSL1, CFAP119, CCNL1, KTN1, PPP1R12B, HERC2, SERPIND1, ING5, EPB41L3, HIVEP3, ARHGAP9, EIF2B5, RIC1, RGL2, CCDC157, MTMR14, GGNBP2, LAMA3, PTPA, CCDC9B, SPATA31F1, GOLGA8B, SCAF4, GCGR, ADGRG4, KLK10, HAX1, RBMY1A1, CD2AP, GTF2IRD2B, ZBTB47, HOMEZ, DEPDC5, HDAC5, CSF1, GDPD4, ADGRE1, GRP, KRT1, CORO1A, STARD9, CHRM1, RBM10, CD44, AGAP3, DNAJC17, TRPV4, NDRG1, SNRNP27, PLXNB2, SPG7, KRT18, RBM19, GOLGA8A, RNF138, USP25, CYTIP, TNS3, DOP1A, RSF1, KCTD12, CRYBG3, DTX2, HIRIP3, SPECC1L, GTF2IRD2, PDE7A, CARMIL1, NUP153, RBMY1E, BRD3, RLBP1, CGNL1, SIMC1, PLEKHA1, CACTIN, MAP1A, POGLUT3, USP42, RBMY1C, BRD2, UBN2, TNXB, OSBPL7, MDN1, MUC16, CUL4B, DAB2, RIMKLA, MUC22, CLEC16A, FNDC1, BTN3A2, ARK2N, PCNX2, LUC7L, SRGAP1, PLG, PKD1L1, SLC35F4, FAM53A, UBE2S, LOC730098, STON1-GTF2A1L, ESRRA, FOSL2, GON4L, MCC, PRRG1, STON1, JADE3, BRMS1, TP63, INO80D, FCAMR, RBMY1B, MTR, ZNF185, CACNA1H, ANK2, CHD2, MAP3K20, ZRANB2, EMC4, NR6A1, TNIK, LIPE, SNRNP200, GAB1, RBMY1D, AGAP2, SMTN, VCAN, NIN, CACNA1G, FYB1, CYP2A6, FAM181A, RBL2, ANK3, TCOF1, BNC2, USHBP1, NAGPA

Column: 41598_2017_5960_MOESM5_ESM.xlsx-Supplementary_Table_5-Unnamed_121
Caption: (PKSP) search to identify novel putative substrates of these kinases. The resulting search produced 1234**5**  Supplementary Table 5
Genes (61): ZNF518B, DACH1, USF3, DRG2, TNS2, ADRB2, GLDC, CUEDC1, KCNMA1, ARID1A, PIK3CG, METAP2, PITPNM2, KRT2, TWIST1, GRK6, TERF2, QRSL1, ALOX5, RPL32, MN1, GIT2, ZNF217, RAB3D, PLEKHH3, TENT4A, NFASC, RAB3B, RAB3A, PICALM, PCNT, CD300LD, KCNN2, DMKN, MEX3B, CD300LF, GRK5, KRT10, GRK4, DUT, IBSP, WRAP53, SYK, PPM1K, EAPP, CATSPERD, AP3M1, ZIC2, ECM1, SPRTN, ZSWIM6, SVEP1, PER1, CRAMP1, CCDC66, AP3M2, PTDSS2, TAF5L, RAB3C, YEATS2, ZIC5
